Source: Rummagene, which extracts columns of genes from supplementary tables. Genes are given as human symbols even where the study used another organism, and not in the table's order.

Genes (19): PRKAR2A, TRIM56, NHSL2, MRPL21, VPS28, STX8, UBR4, TCF20, GTF3C3, ZZEF1, TRRAP, COX6A1, SPEN, ENTPD4, KPNA6, SETD5, UBAP2L, RAD54L2, HERC2
Column: IJG2015-206937.nxml--Gene_symbol
Caption: 2,312 genes were differentially expressed between the two groups (FDR corrected q < 0.01) (**Table 3**)  Top 20 genes differentially expressed between COPD subjects and subjects with normal lung functionlog2⁡(COPD/Normal)RAD54L2UBR4KPNA6VPS28STRA13SPENHERC2GTF3C3TCF20MRPL21COX6A1ZZEF1STX8UBAP2LTRRAPENTPD4TRIM56NHSL2SETD5PRKAR2A

Paper: PMC4365374
